Paper: PMC7944547
Source: Rummagene, which extracts columns of genes from supplementary tables. Genes are given as human symbols even where the study used another organism, and not in the table's order.

Column: JEV2-10-e12071-s004.xlsx-Input_367_proteins-Description
Caption: milk EV samples, and to a lesser extent EV depleted controls, contained endotoxin (Supplementary **Figure 4**)  Supplementary information  Click here for additional data file
Genes (361): A2M, AACS, ABCG2, ABI1, ACACB, ACE, ACE2, ACO1, ACSS2, ACTB, ACTC1, ACTN1, ACTN4, ADAM10, ADGRG6, AK1, AKR1A1, AKR7A2, ALB, ALDH1A1, ALDH1L1, ALDH7A1, ALDH9A1, ALDOA, ALPL, ANGPTL4, ANPEP, ANXA11, ANXA4, ANXA5, ANXA6, ANXA7, APOA1, APOA4, APOE, APRT, ARF3, ARF4, ARF5, ARF6, ARHGAP18, ARPC4, ATP13A4, ATP2B2, B2M, BAIAP2, BROX, BSG, BTN1A1, BTN3A1, BTN3A3, C3, C4A, C4B, CA6, CACNA2D1, CALM1, CAPG, CAPN7, CAPNS1, CAPZA1, CAPZB, CAT, CD14, CD36, CD47, CD59, CD63, CD81, CD9, CDC42, CDH1, CEACAM1, CEL, CFL1, CFL2, CHMP1B, CHMP2A, CHMP4B, CHMP6, CIB1, CLIC1, CLIC4, CLTC, CLU, CMPK1, CNDP2, CNP, CNTFR, CPNE2, CRABP1, CRABP2, CSN1S1, CSN2, CSN3, CSTB, CTNNB1, CYB5A, CYBRD1, CYFIP1, CYSTM1, DCD, DNAJB2, DNAJB6, DSP, DYNC1H1, EEF1A1, EEF2, EFR3A, EHD1, EHD3, EHD4, EIF4A1, ENO1, ENTPD3, EPS8L2, EVPL, EZR, FABP3, FASN, FGA, FGB, FGG, FLG2, FLNB, FLOT1, FLOT2, FN1, FOLR1, FTH1, GALE, GALK1, GANAB, GAPDH, GDI2, GFPT1, GFUS, GGCT, GGT1, GIPC1, GLIPR2, GMDS, GMPPB, GNA11, GNA13, GNAQ, GNAS, GNB1, GNB2, GNB4, GNG12, GPRC5B, GPRC5C, GPX3, GSN, HAPLN3, HLA-A, HLA-B, HLA-C, HLA-DRA, HRNR, HSP90AA1, HSP90AB1, HSPA1A, HSPA5, HSPA8, HSPB1, ICAM1, IDH1, IGLL5, IQGAP1, IQGAP2, IST1, ITCH, JCHAIN, JUP, KRT10, KRT14, KRT17, KRT19, KRT2, KRT31, KRT4, KRT5, KRT6A, KRT6B, KRT7, KRT71, KRT72, KRT76, KRT77, KRT78, KRT8, KRT80, KRT84, LALBA, LAMP1, LANCL1, LAP3, LASP1, LDHB, LGALS3BP, LPL, LSR, LSS, LTF, LYN, LYZ, MARCKSL1, MFGE8, MIF, MPZL1, MRC1, MSN, MUC1, MUC15, MUC4, MYH9, MYL6, MYO1C, MYO6, MYOF, NAPA, NCCRP1, NCKAP1, NCSTN, NHERF1, NHERF2, NIBAN2, OLAH, P4HB, PACSIN3, PALS1, PATJ, PDCD10, PDCD6IP, PDIA3, PDXK, PDZK1IP1, PFN1, PGK1, PGM1, PHGDH, PI4KA, PIGR, PLIN2, PLIN3, PLOD1, PNP, PODXL, PPA1, PPIA, PPL, PRDX1, PRDX2, PRDX5, PRDX6, PROM1, PROM2, PRSS8, PSMB6, PTGFRN, PTHLH, PTPRF, PTPRJ, RAB10, RAB11B, RAB13, RAB14, RAB18, RAB1A, RAB1B, RAB25, RAB2A, RAB35, RAB3D, RAB5A, RAB5C, RAB6A, RAB7A, RAB8A, RAB8B, RAC1, RALA, RALB, RAP1A, RAP1B, RDX, RHEB, RHOA, RHOB, RHOC, RNH1, RNPEP, RP2, RRAS, RRAS2, S100A11, SCARB1, SCP2, SDC4, SDCBP, SELENBP1, SERINC5, SFN, SH3BP4, SIRPA, SLC13A2, SLC1A5, SLC2A1, SLC34A2, SLC3A2, SLC44A2, SLC5A1, SLK, SMPDL3B, SNAP23, SND1, SOSTDC1, SPINT1, SPP1, SPTAN1, STAMBP, STOM, STX3, STXBP2, TACSTD2, TAOK3, TC2N, TLR2, TMBIM1, TMC4, TMC5, TMEM63A, TNFSF10, TOLLIP, TOM1, TPM3, TUBA1C, TUBB, TUBB4B, TUBB6, TXN, UBC, UBE2N, UGP2, VAT1, VCP, VPS4A, VPS4B, WBP2, WDR1, XDH, YES1, YKT6, YWHAB, YWHAE, YWHAG, YWHAH, YWHAQ, YWHAZ

Column: JEV2-10-e12071-s004.xlsx-Interactions_in_pathways-Description
Caption: milk EV samples, and to a lesser extent EV depleted controls, contained endotoxin (Supplementary **Figure 4**)  Supplementary information  Click here for additional data file
Genes (184): A2M, ABCA1, ABI1, ACE, ACE2, ACTB, ACTN4, ADAM10, AK1, AKAP13, AKT1, ANPEP, ANXA11, ANXA5, APOA1, APOE, ARF4, ARF6, ARHGAP18, ARPC4, ATP2B2, BAIAP2, BIRC2, BSG, C3, CALM1, CAPN7, CAPNS1, CAT, CD36, CD44, CD47, CD59, CD63, CD81, CD9, CDC20, CDC37, CDC42, CDH1, CEACAM1, CFL1, CHMP1B, CHMP2A, CHMP4B, CHMP6, CIB1, CLIC4, CLTC, CLU, CNTFR, CREB1, CTNNA1, CTNNB1, CYFIP1, DNAJB2, DYNC1H1, EPCAM, EPS8L2, EZR, FABP3, FGA, FGB, FGG, FN1, FOLR1, FTH1, FYN, GDI2, GIPC1, GLIPR2, GPRC5B, GSN, HSP90AA1, HSP90AB1, HSPA5, HSPA8, HSPB1, HSPG2, ICAM1, IST1, ITCH, JUP, KRT2, KRT4, KRT6A, LTF, LYN, MAP3K1, MAP3K4, MAPK8, MARCKSL1, MFGE8, MIF, MSN, MUC1, MYH9, MYL6, MYO1C, NCCRP1, NCKAP1, NCSTN, NHERF1, PAK1, PDCD10, PDCD6IP, PDZK1, PFN1, PHGDH, PNP, PODXL, PPIA, PPP3CA, PRDX1, PSMB6, PTEN, PTH1R, PTHLH, PTK2, PTPRF, PTPRJ, RAB10, RAB11B, RAB13, RAB14, RAB18, RAB1A, RAB1B, RAB25, RAB2A, RAB35, RAB3D, RAB5A, RAB5C, RAB6A, RAB7A, RAB8A, RAB8B, RAC1, RALA, RALB, RALBP1, RAP1A, RAP1B, RHEB, RIPK1, RRAS, S100A11, SCARB1, SDC4, SDCBP, SFN, SH3BP4, SIRPA, SLC1A5, SLC3A2, SLC44A2, SPP1, SPTAN1, STAMBP, STX3, TACSTD2, TAOK3, TFAP2A, TLR2, TNFSF10, TRAF2, TRAF6, TUBB4B, UBC, UBE2N, VAV1, VAV2, VPS4A, VPS4B, WASF1, XDH, XYLT2, YAP1, YES1, YWHAB, YWHAE, YWHAG, ZHX2

Column: JEV2-10-e12071-s004.xlsx-Interactions_in_pathways-Unnamed_2
Caption: milk EV samples, and to a lesser extent EV depleted controls, contained endotoxin (Supplementary **Figure 4**)  Supplementary information  Click here for additional data file
Genes (14): APOA1, CD47, CTNNB1, EPCAM, HSP90AB1, ITCH, NCKAP1, NDP, PTPRJ, RAC1, RALBP1, STAMBP, UBC, YWHAB

Column: JEV2-10-e12071-s004.xlsx-Interactions_in_pathways-Unnamed_6
Caption: milk EV samples, and to a lesser extent EV depleted controls, contained endotoxin (Supplementary **Figure 4**)  Supplementary information  Click here for additional data file
Genes (176): A2M, ABI1, ACE2, ACTB, AKAP13, AKT1, ALPL, ANXA5, APEX1, APOA1, APOA4, APOE, ARHGAP18, ARPC4, B2M, BAIAP2, BIRC2, BTN3A1, BTN3A3, C3, C4A, CALM1, CAPZA1, CAT, CD14, CD36, CD44, CD47, CD59, CD74, CD81, CDC37, CDC42, CFL1, CIB1, CLU, CNP, CNPY3, CSTB, CTNNB1, CTSB, CTSK, CTSL, CTSS, CXCL8, CYFIP1, DCD, DNAJB6, EIF2AK2, EPS8L2, FGA, FGB, FGG, FN1, FOS, FTH1, GAPDH, GDI2, GGT1, GLIPR2, GPRC5B, GSN, HLA-A, HLA-B, HLA-C, HSP90AA1, HSP90AB1, HSP90B1, HSPB1, HSPG2, ICAM1, IGLL5, IL6, IRAK4, IRF3, IRF7, IST1, ITCH, JCHAIN, JUN, JUP, KRT6A, LALBA, LAMP1, LGALS3BP, LGMN, LTA, LTF, LYN, LYZ, MAP2K4, MAP3K1, MAPK8, MAVS, MIF, MRC1, MYO1C, NCKAP1, NHERF1, PDCD10, PDZK1, PELI1, PIGR, PNP, PPARA, PRDX1, PRDX5, PRKRA, PSMB6, PTEN, PTPRJ, RAB10, RAB11B, RAB13, RAB14, RAB18, RAB1A, RAB1B, RAB25, RAB2A, RAB35, RAB3D, RAB5A, RAB5C, RAB6A, RAB7A, RAB8A, RAB8B, RAC1, RALA, RALB, RALBP1, RAP1A, RAP1B, REL, RIGI, RIPK1, RRAS, S100A9, SARM1, SCARB1, SDCBP, SFN, SIGIRR, SLC44A2, SNAP23, SPINT1, SPP1, STAMBP, STOM, STXBP2, TAOK3, TICAM1, TIRAP, TLR2, TLR3, TLR4, TLR6, TLR9, TNFSF10, TOLLIP, TRAF2, TRAF3, TRAF6, TUBB4B, TXN, UBC, UBE2N, UNC93B1, VCP, XDH, XYLT2, YES1, YWHAB, YWHAE, ZHX2

Column: JEV2-10-e12071-s004.xlsx-Interactions_in_pathways-Unnamed_8
Caption: milk EV samples, and to a lesser extent EV depleted controls, contained endotoxin (Supplementary **Figure 4**)  Supplementary information  Click here for additional data file
Genes (11): CSTB, HSP90AB1, ITCH, NDP, PTPRJ, RALBP1, SARM1, SIGIRR, STAMBP, VCP, YWHAB

Column: JEV2-10-e12071-s004.xlsx-Interactions_in_pathways-Unnamed_12
Caption: milk EV samples, and to a lesser extent EV depleted controls, contained endotoxin (Supplementary **Figure 4**)  Supplementary information  Click here for additional data file
Genes (195): A2M, ABCA1, ABI1, ACE, ACE2, ACTB, ADAM10, AK1, AKAP13, AKT1, ANXA11, ANXA4, ANXA5, APEX1, APOA1, APOA4, APOE, ARF6, ARHGAP18, ARPC4, B2M, BAIAP2, BIRC2, BTN3A1, BTN3A3, C3, C4A, CALM1, CAPNS1, CAPZA1, CAT, CD14, CD36, CD44, CD47, CD59, CD74, CD81, CD9, CDC20, CDC37, CDC42, CDH1, CDK1, CDK2, CDKN1B, CFL1, CHMP1B, CHMP2A, CHMP4B, CHMP6, CIB1, CLTC, CLU, CNTFR, CREB1, CTNNB1, CYFIP1, DNAJB2, DYNC1H1, EIF4A1, EIF4E, EPS8L2, FABP3, FASN, FGA, FGB, FGG, FLNB, FLOT2, FN1, FTH1, FYN, GAPDH, GDI2, GGT1, GLIPR2, GPRC5B, GSN, HLA-A, HLA-B, HLA-C, HSP90AA1, HSP90AB1, HSPA5, HSPB1, HSPG2, ICAM1, IGLL5, IQGAP1, IST1, ITCH, ITK, JCHAIN, JUP, KRT4, KRT6A, KRT8, LAMP1, LCK, LTF, LYN, LYZ, MAP3K1, MAP3K4, MAPK8, MARCKSL1, MFGE8, MIF, MRC1, MSN, MUC1, MYO1C, NCCRP1, NCKAP1, NHERF1, PAK1, PDCD10, PDCD6IP, PDZK1, PHGDH, PIGR, PNP, PPP3CA, PRDX1, PRDX5, PSMB6, PTEN, PTH1R, PTHLH, PTPRJ, RAB10, RAB11B, RAB13, RAB14, RAB18, RAB1A, RAB1B, RAB25, RAB2A, RAB35, RAB3D, RAB5A, RAB5C, RAB6A, RAB7A, RAB8A, RAB8B, RAC1, RALA, RALB, RALBP1, RAP1A, RAP1B, RHEB, RIPK1, RRAS, S100A11, SCARB1, SDCBP, SFN, SH3BP4, SLC44A2, SNAP23, SPP1, STAMBP, STOM, STX3, STXBP2, TACSTD2, TAOK3, TLR2, TLR4, TNFSF10, TOLLIP, TRAF2, TRAF6, TUBA1C, TUBB4B, TXN, UBC, UBE2N, VAV1, VAV2, VPS4A, VPS4B, XDH, XYLT2, YAP1, YES1, YWHAB, YWHAE, YWHAG, ZAP70, ZHX2

Column: JEV2-10-e12071-s004.xlsx-Interactions_in_pathways-Unnamed_14
Caption: milk EV samples, and to a lesser extent EV depleted controls, contained endotoxin (Supplementary **Figure 4**)  Supplementary information  Click here for additional data file
Genes (16): ADAM10, AKT1, APOA1, CDKN1B, CTNNB1, EIF4A1, HSP90AB1, ITCH, NDP, PTPRJ, RALBP1, SFN, STAMBP, TOLLIP, UBC, YWHAB

Column: JEV2-10-e12071-s004.xlsx-Overlap_between_datasets-Unnamed_10
Caption: milk EV samples, and to a lesser extent EV depleted controls, contained endotoxin (Supplementary **Figure 4**)  Supplementary information  Click here for additional data file
Genes (26): ACTN4, ANPEP, ARF4, ATP2B2, BSG, CAPN7, CD63, CEACAM1, CLIC4, EZR, FOLR1, GIPC1, HSPA8, KRT2, MYH9, MYL6, NCSTN, PFN1, PODXL, PPIA, PTPRF, SDC4, SIRPA, SLC1A5, SLC3A2, SPTAN1

Column: JEV2-10-e12071-s004.xlsx-Overlap_between_datasets-Unnamed_11
Caption: milk EV samples, and to a lesser extent EV depleted controls, contained endotoxin (Supplementary **Figure 4**)  Supplementary information  Click here for additional data file
Genes (37): ACE, ADAM10, AK1, ANXA11, ARF6, CAPNS1, CD9, CDH1, CHMP1B, CHMP2A, CHMP4B, CHMP6, CLTC, CNTFR, DNAJB2, DYNC1H1, FABP3, GNAQ, GNAS, HSPA5, KRT4, MARCKSL1, MFGE8, MSN, MUC1, NCCRP1, PDCD6IP, PHGDH, PTHLH, RHEB, S100A11, SH3BP4, STX3, TACSTD2, VPS4A, VPS4B, YWHAG

Column: JEV2-10-e12071-s004.xlsx-Overlap_between_datasets-Unnamed_12
Caption: milk EV samples, and to a lesser extent EV depleted controls, contained endotoxin (Supplementary **Figure 4**)  Supplementary information  Click here for additional data file
Genes (8): ANXA4, EIF4A1, FASN, FLNB, FLOT2, IQGAP1, KRT8, TUBA1C

Column: JEV2-10-e12071-s004.xlsx-Overlap_between_datasets-Unnamed_13
Caption: milk EV samples, and to a lesser extent EV depleted controls, contained endotoxin (Supplementary **Figure 4**)  Supplementary information  Click here for additional data file
Genes (96): A2M, ABI1, ACE2, ACTB, ANXA5, APOA1, APOE, ARHGAP18, ARPC4, BAIAP2, C3, CALM1, CAT, CD36, CD47, CD59, CD81, CDC42, CFL1, CIB1, CLU, CTNNB1, CYFIP1, EPS8L2, FGA, FGB, FGG, FN1, FTH1, GDI2, GLIPR2, GNA13, GNB1, GPRC5B, GSN, HSP90AA1, HSP90AB1, HSPB1, ICAM1, IST1, ITCH, JUP, KRT6A, LTF, LYN, MIF, MYO1C, NCKAP1, NHERF1, PDCD10, PNP, PRDX1, PSMB6, PTPRJ, RAB10, RAB11B, RAB13, RAB14, RAB18, RAB1A, RAB1B, RAB25, RAB2A, RAB35, RAB3D, RAB5A, RAB5C, RAB6A, RAB7A, RAB8A, RAB8B, RAC1, RALA, RALB, RAP1A, RAP1B, RHOA, RHOB, RHOC, RRAS, SCARB1, SDCBP, SFN, SLC44A2, SPP1, STAMBP, TAOK3, TLR2, TNFSF10, TUBB4B, UBC, UBE2N, XDH, YES1, YWHAB, YWHAE

Column: JEV2-10-e12071-s004.xlsx-Overlap_between_datasets-Unnamed_14
Caption: milk EV samples, and to a lesser extent EV depleted controls, contained endotoxin (Supplementary **Figure 4**)  Supplementary information  Click here for additional data file
Genes (24): APOA4, B2M, BTN3A1, BTN3A3, C4A, CAPZA1, CD14, GAPDH, GGT1, HLA-A, HLA-B, HLA-C, IGLL5, JCHAIN, LAMP1, LYZ, MRC1, PIGR, PRDX5, SNAP23, STOM, STXBP2, TOLLIP, TXN

Column: JEV2-10-e12071-s004.xlsx-Overlap_between_datasets-Unnamed_15
Caption: milk EV samples, and to a lesser extent EV depleted controls, contained endotoxin (Supplementary **Figure 4**)  Supplementary information  Click here for additional data file
Genes (10): ALPL, CNP, CSTB, DCD, DNAJB6, GNG12, LALBA, LGALS3BP, SPINT1, VCP
